Source: Rummagene, which extracts columns of genes from supplementary tables. Genes are given as human symbols even where the study used another organism, and not in the table's order.

Genes (5): ADCY1 ADCY2 ADCY3 ADCY4 SMN1
Column: fnins-16-935120.nxml--Unnamed_1
Caption: these ROIs and the time points from which they were selected are reported in **Table 1**  Names and locations of 12 ROIsNameAC1AC2AC3AC4PCGSMA

Paper: PMC9376259
